Paper: PMC11880056
Source: Rummagene, which extracts columns of genes from supplementary tables. Genes are given as human symbols even where the study used another organism, and not in the table's order.

Column: 12035_2024_4555_MOESM1_ESM.pdf-0-m5C_effectors_transcripts
Genes (23): ALKBH1, ALKBH5, ALYREF, METTL14, METTL16, METTL3, NOP2, NSUN2, NSUN3, NSUN4, NSUN5, NSUN6, NSUN7, RBM15, RBM15B, TRDMT1, WTAP, YBX1, YTHDC1, YTHDC2, YTHDF1, YTHDF2, YTHDF3

Column: 12035_2024_4555_MOESM2_ESM.xlsx-Table_S5_Proteasome_proteins-Unnamed_3
Genes (28): METTL14, PSMA1, PSMA2, PSMA3, PSMA4, PSMA5, PSMA6, PSMA7, PSMB1, PSMB2, PSMB3, PSMB4, PSMB6, PSMB7, PSMD1, PSMD10, PSMD11, PSMD12, PSMD13, PSMD14, PSMD2, PSMD3, PSMD4, PSMD5, PSMD6, PSMD7, PSMD8, PSMD9

Column: 12035_2024_4555_MOESM2_ESM.xlsx-Table_S5_Proteasome_proteins-Unnamed_4
Genes (30): METTL16, PSMA2, PSMA3, PSMA4, PSMA5, PSMA6, PSMA7, PSMB1, PSMB2, PSMB3, PSMB4, PSMB6, PSMB7, PSMC1, PSMC2, PSMC3, PSMC4, PSMC5, PSMC6, PSMD1, PSMD11, PSMD12, PSMD13, PSMD14, PSMD2, PSMD3, PSMD4, PSMD6, PSMD7, PSMD9

Column: 12035_2024_4555_MOESM2_ESM.xlsx-Table_S5_Proteasome_proteins-Unnamed_5
Genes (15): PA2G4, PSMA1, PSMA2, PSMA3, PSMA4, PSMA6, PSMA7, PSMB1, PSMB2, PSMB3, PSMB7, PSMD4, PSMD9, PSME3, WTAP

Column: 12035_2024_4555_MOESM2_ESM.xlsx-Table_S5_Proteasome_proteins-Unnamed_6
Genes (6): PSMB1, PSMB10, PSMB9, PSMD9, PSME3, RBM15

Column: 12035_2024_4555_MOESM2_ESM.xlsx-Table_S5_Proteasome_proteins-Unnamed_7
Genes (8): PSMA1, PSMA2, PSMB1, PSMB2, PSMB3, PSMD9, PSME3, YTHDC1

Column: 12035_2024_4555_MOESM2_ESM.xlsx-Table_S5_Proteasome_proteins-Unnamed_8
Genes (6): PSMC1, PSMC2, PSMC4, PSMC6, PSMD9, YTHDF1

Column: 12035_2024_4555_MOESM2_ESM.xlsx-Table_S5_Proteasome_proteins-Unnamed_9
Genes (15): PSMA1, PSMA2, PSMA3, PSMA4, PSMA6, PSMA7, PSMB7, PSMC1, PSMC2, PSMC4, PSMC5, PSMC6, PSMD4, PSME3, YTHDF2

Column: 12035_2024_4555_MOESM2_ESM.xlsx-Table_S5_Proteasome_proteins-Unnamed_10
Genes (14): PSMA1, PSMA2, PSMA3, PSMA4, PSMA6, PSMB6, PSMB7, PSMC1, PSMC2, PSMC4, PSMC5, PSMC6, PSME3, YTHDF3

Column: 12035_2024_4555_MOESM2_ESM.xlsx-Table_S5_Proteasome_proteins-Unnamed_12
Genes (23): NSUN2, PSMA2, PSMA3, PSMA4, PSMA5, PSMA6, PSMB6, PSMC1, PSMC2, PSMC3, PSMC4, PSMC5, PSMC6, PSMD1, PSMD11, PSMD12, PSMD13, PSMD14, PSMD2, PSMD3, PSMD6, PSMD7, PSMD8

Column: 12035_2024_4555_MOESM2_ESM.xlsx-Table_S5_Proteasome_proteins-Unnamed_13
Genes (25): ALYREF, PSMA1, PSMA2, PSMA3, PSMA4, PSMA5, PSMA6, PSMA7, PSMB1, PSMB2, PSMB3, PSMB5, PSMB6, PSMB7, PSMC1, PSMC5, PSMD1, PSMD11, PSMD12, PSMD2, PSMD4, PSMD6, PSMD8, PSMD9, PSME3

Column: 12035_2024_4555_MOESM2_ESM.xlsx-Table_S5_Proteasome_proteins-Unnamed_14
Genes (33): PA2G4, PAK2, PSMA1, PSMA2, PSMA3, PSMA4, PSMA6, PSMA7, PSMB1, PSMB2, PSMB3, PSMB5, PSMB6, PSMB7, PSMC1, PSMC2, PSMC3, PSMC4, PSMC5, PSMC6, PSMD1, PSMD11, PSMD12, PSMD13, PSMD14, PSMD2, PSMD3, PSMD4, PSMD6, PSMD7, PSMD8, PSMD9, YBX1

Column: 12035_2024_4555_MOESM2_ESM.xlsx-Table_S8_NSUN1_ID_genes-Unnamed_1
Genes (12): CTCF, EFTUD2, HNRNPK, LARP7, MED12, MED23, MED25, PHF8, RBMX, THOC2, THOC6, UPF3B

Column: 12035_2024_4555_MOESM2_ESM.xlsx-Table_S8_NSUN1_ID_genes-Unnamed_2
Genes (22): ADNP, ATRX, CTCF, EFTUD2, GATAD2B, HCFC1, HNRNPK, LARP7, MED12, MED23, MED25, NONO, PHF8, POGZ, PQBP1, RBM28, RBMX, SMARCA4, SMARCB1, THOC2, THOC6, UPF3B

Column: 12035_2024_4555_MOESM2_ESM.xlsx-Table_S8_NSUN1_ID_genes-Unnamed_3
Genes (21): ADNP, ATRX, CTCF, EFTUD2, GATAD2B, HCFC1, HNRNPK, LARP7, MED12, MED23, MED25, NONO, PHF8, POGZ, PQBP1, RBM28, RBMX, SMARCA4, SMARCB1, THOC2, UPF3B

Column: 12035_2024_4555_MOESM2_ESM.xlsx-Table_S8_NSUN1_ID_genes-Unnamed_4
Genes (20): ADNP, ATRX, CTCF, EFTUD2, HCFC1, HNRNPK, LARP7, MED12, MED23, MED25, NONO, PHF8, POGZ, PQBP1, RBMX, SMARCA4, SMARCB1, THOC2, THOC6, UPF3B

Column: 12035_2024_4555_MOESM2_ESM.xlsx-Table_S8_NSUN1_ID_genes-Unnamed_5
Genes (18): ADNP, CHAMP1, CTCF, EFTUD2, GATAD2B, HCFC1, HNRNPK, LARP7, MED12, MED23, MED25, PHF8, POGZ, PQBP1, RBM28, SMARCA4, SMARCB1, UPF3B

Column: 12035_2024_4555_MOESM2_ESM.xlsx-Table_S8_NSUN1_ID_genes-Unnamed_6
Genes (15): ADNP, EFTUD2, GATAD2B, HCFC1, HNRNPK, LARP7, MED12, MED23, MED25, NONO, POGZ, RBM28, RBMX, SMARCA4, THOC2

Column: 12035_2024_4555_MOESM2_ESM.xlsx-Table_S8_NSUN1_ID_genes-Unnamed_7
Genes (8): CTCF, LARP7, MED12, MED23, MED25, PHF8, POGZ, UPF3B

Column: 12035_2024_4555_MOESM2_ESM.xlsx-Table_S8_NSUN1_ID_genes-Unnamed_8
Genes (26): ADNP, ATRX, CHAMP1, CTCF, EFTUD2, EHMT1, GATAD2B, HCFC1, HNRNPK, IQSEC2, LARP7, MED12, MED23, MED25, NONO, PHF8, POGZ, PQBP1, RBM28, RBMX, SMARCA4, SMARCB1, STXBP1, THOC2, THOC6, UPF3B

Column: 12035_2024_4555_MOESM2_ESM.xlsx-Table_S8_NSUN1_ID_genes-Unnamed_9; 12035_2024_4555_MOESM2_ESM.xlsx-Table_S9_NSUN2_ID_genes-Unnamed_8
Genes (10): CTCF, EFTUD2, HNRNPK, LARP7, MED23, MED25, NONO, PHF8, POGZ, UPF3B

Column: 12035_2024_4555_MOESM2_ESM.xlsx-Table_S8_NSUN1_ID_genes-Unnamed_10
Genes (6): CTCF, LARP7, MED23, PHF8, POGZ, UPF3B

Column: 12035_2024_4555_MOESM2_ESM.xlsx-Table_S8_NSUN1_ID_genes-Unnamed_11
Genes (6): CTCF, EFTUD2, MED23, PHF8, THOC6, UPF3B

Column: 12035_2024_4555_MOESM2_ESM.xlsx-Table_S8_NSUN1_ID_genes-Unnamed_12
Genes (8): ADNP, HNRNPK, LARP7, MED25, NONO, RBMX, SMARCA4, THOC2

Column: 12035_2024_4555_MOESM2_ESM.xlsx-Table_S9_NSUN2_ID_genes-Unnamed_1
Genes (19): CTCF, DCPS, EDC3, EFTUD2, HNRNPK, LARP7, MED12, MED23, MED25, PHF8, PRPS1, RAD21, SMC1A, SMC3, SMS, SNRPB, THOC2, THOC6, UPF3B

Column: 12035_2024_4555_MOESM2_ESM.xlsx-Table_S9_NSUN2_ID_genes-Unnamed_2
Genes (21): ARID1A, CCDC22, CTCF, EDC3, EFTUD2, HNRNPK, IGBP1, LARP7, MED23, MED25, NONO, PHF6, PHF8, POGZ, RAD21, SMARCE1, SMC1A, SMC3, SNRPB, UBE2A, UPF3B

Column: 12035_2024_4555_MOESM2_ESM.xlsx-Table_S9_NSUN2_ID_genes-Unnamed_3
Genes (22): ARID1A, CCDC22, CTCF, EFTUD2, HNRNPK, IGBP1, LARP7, MED23, MED25, NONO, PHF6, PHF8, POGZ, RAD21, SETD2, SMARCE1, SMC1A, SMC3, SNRPB, TDP2, UBE2A, UPF3B

Column: 12035_2024_4555_MOESM2_ESM.xlsx-Table_S9_NSUN2_ID_genes-Unnamed_4
Genes (21): ARID1A, CCDC22, CTCF, EFTUD2, HNRNPK, IGBP1, LARP7, MED23, MED25, NONO, PHF8, POGZ, RAD21, SETD2, SMARCE1, SMC1A, SMC3, SNRPB, TDP2, UBE2A, UPF3B

Column: 12035_2024_4555_MOESM2_ESM.xlsx-Table_S9_NSUN2_ID_genes-Unnamed_5
Genes (22): ARID1A, CCDC22, CTCF, EDC3, EFTUD2, HNRNPK, IGBP1, LARP7, MED23, MED25, PHF6, PHF8, POGZ, RAD21, SETD2, SMARCE1, SMC1A, SMC3, SNRPB, TDP2, UBE2A, UPF3B

Column: 12035_2024_4555_MOESM2_ESM.xlsx-Table_S9_NSUN2_ID_genes-Unnamed_6
Genes (16): ARID1A, CCDC22, EDC3, EFTUD2, HNRNPK, IGBP1, LARP7, MED23, MED25, NONO, PHF6, POGZ, SMARCE1, SMC1A, SNRPB, UBE2A

Column: 12035_2024_4555_MOESM2_ESM.xlsx-Table_S9_NSUN2_ID_genes-Unnamed_7
Genes (12): CTCF, EDC3, LARP7, MED23, MED25, PHF8, POGZ, RAD21, SMC1A, SMC3, SNRPB, UPF3B

Column: 12035_2024_4555_MOESM2_ESM.xlsx-Table_S9_NSUN2_ID_genes-Unnamed_9
Genes (28): ALDH18A1, ARID1A, CCDC22, CTCF, DCPS, EDC3, EFTUD2, HNRNPK, IGBP1, LARP7, MED23, MED25, NONO, PHF6, PHF8, POGZ, PRPS1, RAD21, SETD2, SMARCE1, SMC1A, SMC3, SMS, SNRPB, TBL1XR1, TDP2, UBE2A, UPF3B

Column: 12035_2024_4555_MOESM2_ESM.xlsx-Table_S9_NSUN2_ID_genes-Unnamed_10
Genes (12): CCDC22, CTCF, EDC3, LARP7, MED23, PHF8, POGZ, RAD21, SMC3, SNRPB, TDP2, UPF3B

Column: 12035_2024_4555_MOESM2_ESM.xlsx-Table_S9_NSUN2_ID_genes-Unnamed_11
Genes (5): CTCF, EFTUD2, MED23, PHF8, UPF3B

Column: 12035_2024_4555_MOESM2_ESM.xlsx-Table_S9_NSUN2_ID_genes-Unnamed_12
Genes (9): HNRNPK, LARP7, MED25, NONO, PHF6, PRPS1, SMS, SNRPB, UBE2A
